Paper: PMC4773428
Gene lists read by software from the paper's tables and supplementary files (Rummagene). Names were converted to human gene symbols, whatever the organism studied; row order is not kept.

Column: ncomms10751-s5.xlsx-S_Table_4-Supplementary_Data_4_RUNX1_responsive_genes_in_the_presence_and_absence_of_estradiol_E2_in_MCF7_cells_FC_1_5_p_0_05
Caption: Supplementary Data 4RUNX1 was knocked down in MCF7 cells using shRNAs targeting 3'UTR region of RUNX1. Gene expression profiling was generated on the Illumina HumanHT-12 v4 Expression Beadchip array. Raw data processing was performed using GenomeStudio (Illumina Inc). After background subtraction and quantile normalization the signal intensity values were exported to the Partek Genomics Suite{trade mark, serif} 6.4 (Partek, Inc.) using “Partek's Report Plug-in” option in the GenomeStudio software and differential expression was analyzed by one-way ANOVA. Genes differentially expressed in shRx1 expressing cells versus cells expressing non-specific short hairpin RNA (shNS) were analysed both in the absence and presence of estradiol
Genes (519): ABCB4 ABCD4 ABCG1 ABCG2 ABRAXAS1 ACBD7 ACER2 ACOT11 ACSL4 ADAMTS13 ADAT1 ADCYAP1 AGAP1 AJAP1 AKAP12 AKAP14 AKIRIN1 ALG11 ALOX12B ALOX5 ALPP ANGPTL1 ANKHD1 ANKRD18A ANKRD20A1 ANKRD29 ANO7 ANXA2R ANXA9 APBA2 APOD ARHGAP27 ARHGEF28 ARID4B ASIC5 ASXL3 ATP13A5 B3GALT2 BAGE5 BCL11A BCL2 BDNF BIN1 BIRC3 BLZF1 C10orf53 C1orf105 C1orf141 C6orf15 CABP1 CACHD1 CACNA1G CALB1 CALD1 CATSPER2 CBFA2T2 CC2D2B CCDC102B CCL26 CCM2L CD163L1 CD34 CD48 CD74 CD96 CDC42 CDH18 CDH26 CDKN2B CDY1B CEACAM20 CER1 CFAP57 CFAP74 CHRM1 CHRNA5 CKMT1A CLDN1 CLDN2 CLRN1 CNTN3 CNTN4 COL1A2 COP1 CPVL CRABP1 CRB1 CRCP CREB1 CRISP1 CRISP2 CRISPLD2 CRYGC CSF2RA CST9L CYLC2 CYP4F3 CYP4F8 DCDC1 DCSTAMP DDX25 DDX51 DDX60 DDX60L DEAF1 DEGS2 DENND2A DEPDC1 DGKA DHRS12 DHRS3 DHRS7C DMC1 DNAAF9 DOCK8 DOK2 DONSON DRD4 DUSP19 DZIP3 EID2B EMP1 ENPP2 ENPP6 ENTPD4 EPAS1 EPHA10 ERCC8 ERGIC1 ETV5 EVC2 EXO5 F13B F9 FAM151A FAM181B FAM47B FAM90A7 FAR2 FBF1 FBXO7 FBXW10B FGD3 FGF19 FGF21 FKBP14 FLT3 FNDC11 FREM1 FRMD7 FRRS1L FUT3 GABARAPL1 GABBR1 GABBR2 GABRB2 GABRB3 GALNT10 GBP1 GC GCNT7 GCOM1 GLIS3 GLRX GLYAT GPC4 GPER1 GPNMB GPR153 GPR173 GPR34 GPR68 GPX5 GRB14 GREB1 GRHL3 GRID1 GRIP2 GRIPAP1 GRPR GSTA1 GUCY1A1 GZMA H2BC3 HEMGN HEY2 HJV HLA-F HMGA2 HMGB4 HMOX2 HNRNPAB HNRNPU HOPX HOXA7 HSD17B7 HSD3B2 HTATSF1 HYPK ICAM4 IFIT1 IFIT2 IFIT3 IFNA13 IFNA4 IGF2 IGFBP4 IL15 IL17REL IL18BP IL1RN IL21R IL32 IL33R ING1 INKA2 INSYN1 ISG15 ITPRIPL2 JHY KCNA6 KCNE2 KCNH6 KCNMB1 KCNQ4 KCTD16 KIAA0408 KIAA1586 KIF21B KIF26B KIF2B KLHDC2 KLHL28 KLHL5 KLRC2 KRAS KRT80 KRT86 KRTAP3-1 KRTAP3-2 KRTAP5-1 L1CAM LANCL3 LAPTM5 LARP6 LCE1A LCK LDLRAD3 LEP LHB LIN28B LMO2 LMOD3 LRRFIP1 LRRN2 LRRN4CL MACF1 MAGEA10 MAK MAMDC2 MAML2 MAPK8 MAPK8IP2 MATN4 MAX MB MCMDC2 MDK MEIS2 MEN1 MFAP2 MFAP3L MGLL MIA2 MIGA1 MINDY1 MIPEP MMD MSRB3 MTURN MUC12 MYADM MYD88 N4BP2 NDST4 NEU4 NIPAL1 NKAIN4 NKX2-6 NLRP12 NLRP5 NOX4 NPR2 NR4A1 NRG1 NSG2 NUMA1 NUP98 OAS1 OAS2 OAS3 OASL OBP2A OBSCN ODAPH OLAH OR10Q1 OR10Z1 OR13G1 OR13J1 OR1N2 OR1S2 OR4C3 OR5AC2 OR5M3 OR7D2 OR9G1 OSBPL7 OSBPL9 OTOP1 OTULINL PAEP PARP9 PAX2 PCDHA3 PCDHGA1 PCDHGA10 PCDHGA4 PCDHGB7 PDCD4 PDE5A PDLIM1 PFKFB2 PGA5 PGLYRP4 PHLDA2 PIK3R1 PLAC8 PLAG1 PLD2 PLIN5 PLS3 PLSCR1 PNCK POFUT1 POLD3 POPDC1 POT1 POU4F2 PPA2 PPEF1 PPM1K PPP4R4 PRAMEF13 PRELID3B PRKAA2 PRKAR1A PRPF40B PRSS16 PRSS23 PSG9 PTBP2 PTER PTP4A2 PTPN2 PTPN22 QPCT QPRT QRFPR RAB3A RAD17 RAD51AP2 RAET1E RAI14 RAMP3 RAP2B RCN2 REG3G RFPL4B RFX6 RGS3 RGS8 RHOXF1 RIBC1 RNASEH2C RNF6 ROBO2 RPS6KA2 RRM2 RSPH10B2 RTN4 S100A14 SAMD4A SAXO1 SCG3 SCN1B SCN3B SCRT1 SDCBP2 SDF2 SELE SELENBP1 SELL SEMA4G SEMA5A SENP6 SERAC1 SERHL2 SF3B3 SHF SHROOM4 SIK1 SIRPA SLAIN2 SLC10A4 SLC11A1 SLC22A3 SLC25A51 SLC2A12 SLC31A2 SLC32A1 SLC45A3 SLC4A4 SLC5A10 SLC6A14 SLC9A9 SLIT1 SMAD3 SNAI2 SOCS7 SOX2 SP5 SP8 SPACA5B SPARCL1 SPATA31C1 SPG21 SPRED3 SPRR3 SPTB SPTLC1 SSTR2 SSX3 ST3GAL2 STRIP2 SUPT20H SYNC TAF6 TAOK3 TASL TBC1D32 TCAF2 TDP1 TEX15 TFCP2 TGFB2 TGIF1 TIMP2 TLR2 TMEM140 TMEM158 TMEM17 TMEM220 TMEM267 TMPRSS2 TNC TNFSF14 TPD52L1 TRIM13 TRIM40 TRIM54 TRIM58 TRIML2 TSPAN15 TSPAN32 TTC9 TTF1 TTYH1 UBE2C UBE2D3 UBQLN3 UPK3A UPP2 USP44 USP46 USP49 VARS1 VAV3 VPS13D VSIG8 VSTM1 WASHC2A WDR1 WDR47 WFDC2 WNT9A WSCD2 YRDC ZACN ZBED3 ZHX1 ZKSCAN5 ZMYM6 ZNF394 ZNF430 ZNF439 ZNF503 ZNF517 ZNF575 ZNF577 ZNF578 ZNF618 ZNF624 ZNF678 ZNF69 ZNF738 ZNF765 ZNF831 ZPBP2

Column: ncomms10751-s5.xlsx-S_Table_4-Unnamed_1
Genes (429): A1CF A2M ACR ADCY2 ADGRA1 ADGRF1 AGXT AHNAK2 AKR1C2 ALDH3B1 ALOX15B AMPD3 AMTN ANGPTL6 ANO4 ANTXR2 ANXA1 ANXA8 ANXA8L1 AP1S3 APOA2 AQP10 ARHGAP28 ARHGAP6 ARHGEF4 ARHGEF7 ARID3C ARK2C ARMCX3 ARPC1B ASAH2 ASRGL1 ATAD5 ATP2B2 ATP8B2 ATXN2L AVPR1A AXIN1 BATF BCAP29 BEND2 BEND4 BNIPL BOLA2 BRINP3 C1GALT1C1 C6orf62 CACNB4 CACNG7 CACNG8 CALCRL CALHM1 CALHM3 CAV1 CBFA2T3 CBLN4 CCK CCNB3 CCNG2 CD180 CD1E CD300C CD8B CDSN CDX4 CEBPE CEP126 CES1 CFAP298 CFHR3 CFHR4 CHODL CLIP3 CMTM5 CNGA3 COL6A2 CPLANE1 CRYBA1 CSE1L CSF3 CSF3R CTH CTSZ CXCR4 CYP39A1 DEFB108B DEPP1 DLL4 DMPK DNHD1 DOCK3 DPP4 DRC5 DSP EDIL3 EED ELK4 ELOA2 ELOVL2 ELP5 EME2 EPM2A EPOR ERC1 ERCC1 ERICH3 EXTL1 EYA1 EYA2 FABP5 FAM110A FAM169A FANCM FBXL22 FGF2 FGFR4 FHL3 FOXE1 FOXP1 FOXR1 FSTL5 FYRD1 GAD1 GAGE2E GDA GDF15 GDF3 GFI1B GJA10 GNA15 GNAI1 GNGT2 GPM6B GPRASP2 GSPT2 HBB HDAC7 HFE HHIP HMGA1 HOXB3 HTR2C ID1 IFNA10 IFRD1 IGF2BP3 IL12RB1 IL16 INPP5A ISLR ISM1 ITGB3 ITM2B ITPRIPL1 JMJD1C KCNK10 KCNK2 KLF9 KLK15 KLK3 KLK6 KLRC3 KRABD5 KRT16 KRT6B KRTAP1-3 KRTAP13-1 KRTAP5-2 KRTAP5-3 KSR2 LBX1 LCE3E LGALS7B LGI1 LGR6 LHFPL7 LINGO2 LMO7 LOXL1 LPAR5 LRIG1 LRRC34 LRRCC1 LRRFIP2 LY6H MAFB MAFK MAML1 MAP2K3 MAP2K6 MBP MCHR2 MDFIC METTL24 MGAT3 MGAT4B MINPP1 MMP17 MOBP MOCS2 MORC1 MRPL27 MS4A13 MSR1 MTCL2 MTUS1 MUC1 MVD MYBBP1A MYCT1 MYF6 MYH8 MYO1D MYO7B MYPN NCCRP1 NCKAP5 NFATC3 NFE2L3 NHERF4 NHS NKAIN3 NOD1 NOD2 NOX1 NPM1 NPY NR5A2 NSUN7 NTRK1 NUDT8 NXNL2 NYNRIN OCLN OGN OLFM4 OR11A1 OR13C9 OR14A16 OR1L4 OR1L6 OR2A2 OR2T10 OR2T4 OR4F17 OR51A2 OR51A4 OR51B5 OR51L1 OR51Q1 OR52I2 OR5D18 OR6B1 OR6C74 OR6C76 OR6N2 OR8H1 OR8J1 ORMDL3 OTOF OTOR PACRG PAGE2 PAQR5 PAQR6 PCDHA2 PCGF3 PDAP1 PDE10A PDE7B PDLIM2 PDP2 PGK2 PHYHIPL PI3 PILRA PIWIL4 PKP1 PLA2G4E PLCB3 PLLP PMP22 PON3 POTEA POU2AF1 POU3F1 PPIB PPIF PPP1R36 PPP1R3B PPP2R1B PPP3R2 PRAMEF5 PROM1 PRR5 PRRX1 PSG3 PSG4 PSMB8 PTCRA PTGS1 PTH2 PTPRA PTPRT PUS10 PVALB QRICH2 RBM48 RBMS3 RCBTB2 RCN1 RCOR2 RGPD6 RGS22 RHOBTB3 RHOXF2B RMP64 RNF148 RNF19A ROPN1B RPL32 RPRM RSU1 RUNX1 RUVBL1 RXFP3 S100A1 S100A13 S100A4 SCARF1 SCARF2 SCMH1 SEC14L5 SEPTIN4 SERPINA1 SETD7 SGK1 SIGLEC6 SIGLEC8 SLC22A12 SLC28A1 SLC2A10 SLC2A13 SLC30A4 SLC40A1 SLC45A2 SLC4A9 SLCO1B1 SMC2 SMIM8 SMN1 SNCB SOCS2 SOX7 SPAST SPEF2 SPMIP5 SPRR2D SPTA1 ST3GAL4 ST6GALNAC2 ST8SIA4 ST8SIA6 STAR STARD8 STMN2 STON2 STXBP1 SVOP SYNGR1 SYNPO2 SYNPR SYTL4 TAF11 TAS2R1 TBX22 TBX5 TBXT TCF7 TDRD9 TERB1 TESPA1 TG TGM2 THOC3 TM4SF19 TMEM130 TMEM26 TMEM64 TNFRSF8 TNNC2 TNNT3 TNRC6C TP53TG3 TRDN TRIM16 TRIM4 TRIM49 TRIM69 TSC22D3 TUBA3C TWIST1 UGT2A2 UGT2B15 UGT2B17 UNC5CL UNC5D USH2A USP50 VAC14 VCX2 VPREB1 WAPL WDR31 WDR5 WWP1 XAGE2 XCR1 ZAP70 ZC3H12D ZCCHC4 ZNF174 ZNF333 ZNF567 ZNF71 ZNF740 ZNF764 ZP2 ZRSR2

Column: ncomms10751-s5.xlsx-S_Table_4-Unnamed_2
Genes (99): ABCA12 ABCA5 ABCC11 AGR2 AGR3 AK5 ALDH1A3 ANTXR1 ARF3 ASCL1 ATR ATRAID BLTP2 BZW1 BZW2 C1QTNF6 C1QTNF9B C9orf152 CA12 CA2 CALCR CAPN13 CCN2 CCN5 CCNE1 CLIC3 CMBL CR2 CST6 CSTA DHRS2 DIO2 ELAPOR1 FAM9C FHL2 FSD2 GAL GPM6A GPRC5A HS3ST3A1 HSPB8 IGFBP5 IL17RC KIR2DL4 KLHL4 KLK11 KRT6A KRT6C LACTB LAMA3 LDB3 LDHAL6B LIN7A LMO3 MFSD2B MUCL1 MYCN NBPF9 NECTIN3 NEDD8 NKX2-1 NLRP8 NTN4 P2RY13 PATE1 PCSK6 PDZK1 PHF5A PHLDA1 PKIB PLEKHS1 PPARG PSG6 RASD1 RBPMS2 RCAN1 RGCC RGS16 RUNX2 S100A9 SCGB2A1 SLC24A3 SLC2A6 SLC60A1 ST6GALNAC4 SULF1 TFF3 TGFBI TIMP4 TLE6 TMEM127 TMEM50B TNFRSF19 TNFRSF21 UGT1A6 UPK3B UPP1 VTCN1 ZNF365

Column: ncomms10751-s3.xlsx-S_table_2-Unnamed_1
Caption: Supplementary Data 2Genome wide expression microarray data and RUNX1 mutation status of the respective breast tumors in the cohort of Ellis et.al., 2012 (PMID: was provided from the University of North Carolina Microarray Database and differential gene expression (Fold Change>1.5 p<0.05) was determined using ANOVA as implemented in Partek Genomics Suite 6.4. Positive and negative Fold-change values represent up- or down-regulation in the 7 RUNX1 mutant tumors versus 202 ER-positive tumors without RUNX1 mutations. p values represent the statistical significance of the changes by ANOVA
Genes (727): ABCG5 ABLIM2 ACKR3 ACOT11 ACSL3 ADAM22 ADAMTS7 ADGRA3 ADHFE1 ADRM1 AEBP1 AFAP1 AFAP1L2 AGAP3 AHI1 AJAP1 AK7 AK9 AKAP10 ALAD ALDOA AMT ANKHD1 AP2M1 AP5M1 APBA2 APCDD1 APMAP ARFRP1 ARHGAP33 ARHGDIA ARHGEF2 ARID5A ARMC2 ARTN ASAH1 ASRGL1 ATG16L2 ATP2A3 ATP5F1D ATP6V1C1 AVP B3GALNT2 BAALC BARD1 BAX BBC3 BCAR3 BCKDHB BCR BDP1 BGN BHLHE23 BICRA BIK BIN1 BLMH BMP1 BMP7 BMP8B BMPR1A BPNT2 BRD8 BSG C1QL1 C1QTNF3 C1QTNF5 C20orf204 C3 C6orf52 C8orf48 CA1 CACNA1B CACNA1C CACNA1E CACNA1H CACNA1I CADM3 CAMK4 CAMKK2 CARD9 CARF CASKIN1 CAVIN3 CCDC102A CCDC122 CCDC17 CCDC181 CCDC50 CCDC85B CCN5 CCNB3 CCND2 CCNE2 CCP110 CD276 CD70 CD74 CD82 CD99 CDC42EP5 CDH24 CDK16 CDK17 CEBPA CENPB CENPP CFAP251 CFAP53 CFAP65 CFAP70 CFL1 CHN1 CHRNA10 CHRNA4 CHRNA5 CHST3 CITED1 CKB CLBA1 CLEC11A CLIC3 CLMB CLN3 CLTRN CMIP CMTM8 CNIH2 CNIH3 CNIH4 CNN2 CNOT12 CNTNAP3 COG3 COL1A1 COL1A2 COL5A1 COL5A2 COL6A1 COL6A2 COL9A3 COPZ2 COX6A2 COXFA4L2 CRABP2 CRAMP1 CREB5 CRIM1 CRIP1 CRTC1 CSPP1 CSRP1 CTHRC1 CTSK CTSZ CYB5R2 CYB5R3 CYBA CYP24A1 CYP2E1 CYP4F2 CYP4V2 DCAF4 DCAKD DCLK2 DDIT4L DDX17 DEAF1 DHFR DIAPH2 DIPK1B DLG2 DLGAP3 DLGAP4 DLX1 DLX2 DMXL2 DNHD1 DOC2A DOCK4 DOK4 DPY19L2 DRC3 DRC9 DRD4 DTNA DUX4 ECHDC2 ECPAS EDNRB EEF1A2 EFEMP2 EFHD2 EFNB3 EGFL8 EGLN2 EIF4EBP1 EIF5A2 EMILIN1 ENAH ENO1 EPB41L3 EPHB3 EPOR ERN2 ESR1 ETV1 EVA1A EVC EVL EVX1 EXT2 FADD FAM13B FAM47C FAM89B FAR1 FBLIM1 FBXL17 FBXO9 FCF1 FCHO1 FCRLB FEM1C FGF13 FHIT FHOD3 FKBP11 FKBP8 FN1 FOXC1 FOXD3 FOXD4 FOXE1 FOXJ1 FOXQ1 FRAS1 FRMD4A FRMD6 FSCN1 FUOM FXYD5 FZD1 GALC GALNT1 GALNT17 GALR3 GARIN1B GAS2L3 GCH1 GDF11 GDNF GDPD5 GFAP GFPT2 GFRA4 GGT1 GH2 GJB1 GJB2 GJC2 GK5 GLT1D1 GLYATL2 GNG12 GPC6 GPHN GPR137B GPR150 GPR153 GPR156 GPR20 GPR78 GPRC5C GPRIN1 GPSM3 GPX7 GRIN1 GRIN2D GSKIP GSTA4 GSTT2 H1-0 HBD HCN2 HCN4 HECTD2 HEMK1 HEPH HES1 HES7 HM13 HMCN1 HMGA1 HOXA3 HPS4 HPX HRH1 HRK HS2ST1 HSD17B1 HSPA4L HTATIP2 HTRA1 HTRA3 ICAM1 IDNK IER5 IFITM5 IGF2BP1 IL23A IL27 IL32 IL4R INF2 INKA1 IRX3 ISCA1 ITGA5 ITIH4 ITPKA JAM3 JDP2 KANK4 KCNIP3 KCNJ2 KCNK12 KCNK15 KCNMB4 KHDC4 KIF24 KIF27 KISS1R KIT KLF16 KLK10 KLK11 KLK3 KLKB1 KMT2C KRTAP2-4 KRTAP4-1 LAD1 LAMC1 LAPTM4B LBX1 LCA5L LCE1D LCE5A LEAP2 LGR4 LHX4 LINS1 LONRF2 LRCH1 LRCH2 LRFN1 LRFN3 LRIG1 LRIG3 LRP2BP LRP3 LRRC15 LRRC38 LTBP3 LURAP1L LYNX1 LYPLA1 LYSMD4 MACROD2 MAFA MAFF MAP1LC3A MAP2K4 MAP3K11 MAP3K12 MAPK4 MARVELD1 MBNL3 MCAT MED13L MESP1 METRNL METTL3 MEX3D MFSD12 MGAT5B MMP14 MMP15 MMP2 MN1 MPDZ MPP7 MSN MTCL1 MTERF4 MTFR1 MTR MUC20 MUC5AC MXD1 MXRA7 MYBL1 MYBPH MYCBPAP MYEF2 MYH3 MYO10 MYO19 MYO1G MYOD1 NAAA NAPA NCAM2 NCS1 NDE1 NDOR1 NDRG4 NEBL NEUROG3 NFE2 NHERF1 NHERF2 NIBAN2 NIPA1 NKAIN4 NKD2 NKX2-8 NME5 NPAS3 NPBWR1 NPY NRBP2 NRSN2 NSA2 NSRP1 NSUN7 NT5E NTN3 NUCB1 NUDT14 NUDT19 NUF2 NVL ODAD4 OLFML3 OLIG1 OPN1LW OR5T2 ORAI2 OS9 OSMR OTUB1 OTUD7A OXTR P4HA2 PAGE2 PALD1 PAQR6 PARD3 PARD6G PARM1 PARP10 PAX9 PCDH17 PCDH7 PCDHB11 PCDHB14 PCDHB2 PCDHB8 PCOLCE PCP4 PCSK1N PDE4A PDE4D PDE4DIP PDGFRL PDLIM1 PDLIM4 PDPN PEPD PEX10 PEX16 PFKL PHF7 PHLDA3 PHOX2A PIEZO2 PIGT PILRB PIP5K1C PKD2L2 PKN2 PLD3 PLEC PLEKHF1 PLGRKT PLIN5 PLK4 PLPP2 PLTP PMEPA1 PML POFUT2 POU3F3 PPFIA4 PPIF PPM1A PPP1R11 PPT1 PRDM15 PRDX3 PRKCSH PRKCZ PRKDC PRLR PRNP PROM2 PRR15 PRR7 PRSS36 PSEN1 PSORS1C2 PTCD2 PTMA PTP4A3 PTPRE PTPRG PTPRK PWWP2A PXDN PYDC1 QKI RAB11B RAB11FIP1 RAPGEF6 RAPH1 RARRES2 RASL12 RAVER1 RBM19 RCN1 RCOR2 REC8 RFTN1 RHBDL1 RIDA RNF122 ROPN1L RPGR RPGRIP1 RPL37 RPS6KA2 RRBP1 RSPH1 RSPH9 RTN3 RUNX2 S100A4 SAPCD1 SCARB1 SCARF2 SCLY SCRT2 SCYL1 SDC1 SDCBP SEC31B SEMA3A SEMA3E SEMA4D SERPINC1 SERPIND1 SERPINF1 SERTAD4 SF1 SFRP2 SGCD SH3BGRL2 SH3TC2 SIDT1 SIPA1L1 SLC12A2 SLC16A14 SLC19A2 SLC23A1 SLC26A1 SLC34A1 SLC35C1 SLC37A3 SLC43A1 SLC4A11 SLC6A16 SLCO4A1 SLF2 SMARCC2 SMO SNX24 SNX8 SOX1 SOX10 SOX11 SOX17 SOX18 SOX2 SOX3 SOX4 SOX8 SP5 SPAG8 SPIDR SPPL2B SPRED1 SREK1IP1 SSBP2 SSBP4 STMN1 SYN1 SYNDIG1 SYNE1 SYNGR4 SYNPO SYT15 SYT3 TAC3 TAF15 TARBP1 TAX1BP3 TBC1D12 TBC1D3 TBC1D3B TBL1X TBL1Y TCIM TDRD10 TDRD12 TEKT2 TFF3 TGFBI TGFBR3 THY1 TIMP2 TLCD4 TLR5 TMEM158 TMEM178A TMEM190 TMEM217 TMEM54 TMEM8B TMEM97 TMPRSS5 TMSB10 TMTC4 TNIP1 TNXB TP53AIP1 TPM2 TPM4 TPSG1 TRAM2 TRIM2 TRIM35 TRIM50 TRIP11 TSACC TSEN2 TSNAXIP1 TSPAN10 TSPAN9 TTC21B TTC32 TUBB3 TYW1 UBE3D UBTD2 UCN2 UCP3 ULK2 UPB1 UPRT UQCR10 USP22 UTS2R VASN VAV3 VEGFB VENTX VIL1 VWA1 VXN WDR26 WDR27 WDR31 WFDC2 WNT6 WWC2 XAGE3 YKT6 YOD1 YWHAE ZDHHC12 ZDHHC2 ZFP41 ZFPM1 ZKSCAN2 ZNF138 ZNF205 ZNF234 ZNF251 ZNF345 ZNF467 ZNF469 ZNF471 ZNF485 ZNF516 ZNF566 ZNF575 ZNF579 ZNF695 ZNF700 ZNF71 ZNF77 ZNF783 ZNF784 ZNHIT2 ZSCAN10

Column: ncomms10751-s4.xlsx-S_Table_3-Supplementary_Data_3_497_common_genes_differentially_expressed_in_ER_breast_tumors_with_RUNX1_mutations_in_both_TCGA_and_Ellis_et_al_cohorts_FC_1_3
Caption: Supplementary Data 3The genes differentially expressed in ER-positive RUNX1-mutant tumors versus ER-positive tumors without RUNX1 mutations in both TCGA and the cohort of Ellis et al. and listed in Supplemental Data 1 and the Supplemental Data 2 respectively, were interrogated for common genes using venn diagram function in Partek Genomics Suite 6.4
Genes (117): ABAT ABCC11 ABCC8 ACSM1 ACTG2 ACTL8 ADAM12 ADAM28 ADAMTS5 ADCY2 ADGRG6 ADHFE1 ADRA2A ADRA2C AEBP1 AHR AK5 ALB ALDH1A3 ALOX15B ANKRD35 ANLN APLP1 AQP11 AQP5 ARID5A ASAH1 ASPH ASPHD1 ASRGL1 ATP2A3 ATP6V1C2 ATP6V1G2 GINS2 GJB1 GJB2 GLIS3 GLT8D2 GLYATL1 GLYATL2 GNG12 GNG4 GPR161 GPRIN1 GREM2 GRPR GSTA3 GSTP1 GSTT1 H1-3 H1-5 H2AC16 H2BC21 H3C10 H4C11 HERC6 HGD HIF1A HLA-B HMCN1 HOXB3 HOXB9 HOXD3 HPX HS6ST2 HSPA4L HSPB1 HTATIP2 HTRA1 ID4 IFI6 IGFALS LARGE2 NAAA NHERF1 NOP53 SAMD9L SCD SCD5 SCGB1D1 SCRG1 SDCBP2 SEMA3E SERPINA6 SERPINF1 SETD6 SEZ6L2 SFRP2 SGCD SIM2 SIX2 SLC16A14 SLC16A6 SLC1A1 SLC35F3 SLC39A6 SLC40A1 SLC44A3 SLC4A4 SLC6A4 SMO SORBS2 SORCS2 SOWAHA SOX5 SPAG5 SPANXD SPARC SPINK1 SPON1 SPRED1 SRPX SSTR2 ST6GAL2 STON1 SUSD3 SYT13

Column: ncomms10751-s4.xlsx-S_Table_3-Unnamed_1
Genes (108): ANO2 ATP8A2 BBOF1 BEX1 BLVRA BNC2 BNIPL BSN C1QTNF3 C1QTNF5 C1S C1orf115 C3 C6orf141 C8orf48 CA11 CACNA1D CACNA1H CALML4 CAMP CAPN13 CBR3 CBS CFAP206 CFAP300 CIART CLMB CNRIP1 COXFA4L3 DNAI4 ELAPOR2 ERAP2 IGFBP5 INSIG1 IQCK IRX2 ITGBL1 KBTBD11 KCNE4 KCNK1 KCNK12 KIF13B KIF20A KIT KLHL9 KLK10 KLK11 KPNA2 KRT23 KRT7 KRT8 LDHC LGALS3BP LMNB1 LRIG1 LRIG3 LRRC15 LRRC17 LRRN1 MNMIP1 NALF2 NDNF NPR3 NREP PLIN5 RABL6 RNF213 SPMIP5 SYNDIG1 SYTL2 TAF15 TFAP2B TFF1 TFF3 TFPI2 TGFB2 TGFBR3 THBS2 TMEM200A TMEM26 TMEM54 TMEM98 TMPRSS3 TNFRSF11B TNFRSF19 TPD52L1 TRIM29 TRIM36 TSHZ3 TSPAN6 TTC12 TXLNB UBE2E3 UBE2S UBL3 UBXN10 UGCG UGT2B11 UGT2B17 UNC5B UNC5CL VAV3 VCX2 VCX3A VPS45 VSNL1 VTCN1 WDR27

Column: ncomms10751-s4.xlsx-S_Table_3-Unnamed_2
Genes (97): CCDC80 CCN4 CCN5 CCNB1 CCNE2 CD1C CDH1 CDH11 CDH18 CDH7 CDKN2D CEACAM6 CFAP45 CFHR3 CFI CGA CGNL1 CH25H CHI3L2 CHRD CHRNA5 CISH CITED4 CKAP2L CLDN3 COL16A1 COL1A1 COL1A2 COL4A6 COL5A2 COL8A2 CPZ CR2 CREB3L1 CREB3L4 CRYM CSAG1 CSTA LTF LUM LYPD3 LYZL1 MAOB MAP9 MARVELD2 MATN3 MDM2 MELK MFGE8 MGAT5B MGST1 MID1 MKRN3 MME MMP1 MMP2 MND1 MRPS30 MXRA5 MYH3 MYRIP NAP1L2 NAP1L3 NDN NDP NEFM NEIL3 NEK10 NELL2 NETO2 NFE2 NFIB NFKBIZ NIPA1 NLRP2 NLRP5 NME5 WFDC2 WNT10B WNT3 WNT4 WNT5A WWP1 ZBTB16 ZDHHC11 ZFP2 ZFP37 ZFPM2 ZMYND10 ZMYND12 ZNF177 ZNF239 ZNF385D ZNF415 ZNF471 ZNF485 ZNF521

Column: ncomms10751-s4.xlsx-S_Table_3-Unnamed_3
Genes (77): CTHRC1 CTNND2 CTSK CXCL12 CYB561 CYB5R2 CYP2A13 CYP2J2 CYP4F2 CYP4F8 CYP4X1 DACT3 DCN DDC DEPDC1 DEPDC1B DHRS2 DLX2 DLX4 DMBT1 DNAJC1 DOK5 DOK6 DPP4 DTNA DUSP5 E2F7 EEF1A1 EEF1A2 EGLN3 EGR3 ELN EMP1 ENAH FERMT2 NABP1 NOVA1 NPR3 NPY1R NR4A2 NRXN3 NTN4 NUSAP1 OGDHL OGN OLFM1 OLFML3 ONECUT2 PAGE2 PAGE5 PAMR1 PAQR5 PAX9 PCDH18 PCSK1 PCSK5 PCSK6 PDCD4 PDE4B PDE8B PDGFC PDGFRL PDLIM1 PDLIM3 PDPN PDZD2 PDZK1 PDZK1IP1 PGR PHYHD1 PLA2G2A PLCB1 PLCB4 PLCL1 PLS1 TDRD12 TENT4B

Column: ncomms10751-s4.xlsx-S_Table_3-Unnamed_4
Genes (74): DRC4 EPHB3 EPO EYA2 EYA4 FA2H FANK1 FAP FBLN1 FBXO16 FGF12 FGF18 FLRT2 FLRT3 FMO5 FUT5 FZD1 FZD8 GAD1 GADD45G GALNT10 GALNT16 GALNT5 GAREM1 GAS1 GCH1 GFRA1 GGT7 HACD1 NKAIN1 PIEZO2 PLPP4 PMP22 POLR2K PON3 POSTN PPP1R1B PPP1R1C PRELP PRICKLE1 PRKAR2B PRLR PRSS1 PRSS2 PRSS36 PSD3 PTPRT PVALB PYDC1 RAB11FIP1 RAB36 RAB39B RAI2 RARRES2 RASL11A RDH10 RDM1 RECQL4 REEP6 RFLNA RFX3 RHBG RIMKLA RNASE4 RNF138 RNF183 ROPN1L ROR2 RORC RPL21 S100A14 S100A8 SBSPON TPRG1
